Gene lists read by software from the paper's tables and supplementary files (Rummagene). Names were converted to human gene symbols, whatever the organism studied; row order is not kept.

Genes (22): MAPK1 NRBP1 MAPRE2 PRCP HSPD1 TXNDC5 TSPAN4 CLTB CRISPLD2 DMBT1 GLA MAT2A MYADM TINAGL1 YBX1 KIRREL1 SLC4A2 ANXA1 MDK MARCKS GDI1 RAB1B
Column: 12935_2023_Article_3131.nxml--Gene
Caption: To evaluate the EV protein profiles of H. pylori-infected GES-**1**  List of 27 EV differential proteins with significant interesting from H. pylori infected GES-1 cellsMDKGDI1ANXA1DMBT1SLC4A2HSPD1TSPAN4KIRREL1CLTBCRISPLD2MARCKSMAT2AMYADMTINAGL1TXNDC5RAB1BPRCPMAPRE2MAPK1Memo1GLANRBP1YBX1

Paper: PMC10652618
